Paper: PMC13602522
Source: Rummagene, which extracts columns of genes from supplementary tables. Genes are given as human symbols even where the study used another organism, and not in the table's order.

Column: 13073_2026_1703_MOESM1_ESM.xlsx-Table_S2-Unnamed_2
Genes (13): RAVER1, KANSL1, DPP9, OAS1, IFNAR2, TAC4, TMEM65, FOXP4, ABO, SLC6A20, LZTFL1, RPL24, PLEKHA4

Column: 13073_2026_1703_MOESM1_ESM.xlsx-Table_S6-Table_S6_FABIAN_variant_results_showing_the_predicted_TF_motifs_affected_by_allelic_configuration_of_rs2277732_and_rs7255545
Genes (89): ESRRA, MYBL2, POU5F1, ZNF189, FOXA3, STAT1, ZNF281, TFAP2A, NFATC1, POU2F1, ZNF263, PAX5, GRHL2, ESR2, ZBTB7A, KLF16, PPARG, TBX20, GLI2, ZNF652, NR2F6, SP5, SPI1, VEZF1, ZNF93, ZBTB14, BCL6B, PHOX2A, IKZF1, PAX3, ZNF582, NR2F1, LHX3, NFIC, ZNF692, ZNF75D, TFCP2, TBP, CTCF, ZIC3, ZKSCAN5, CTCFL, PLAG1, NR2F2, ZNF341, DMRT1, SOX13, KLF9, AR, TCF12, ETV1, CREM, E2F4, TFAP2B, POU2F3, CDX2, TBX6, CUX1, ZNF148, MAFB, E2F1, YY2, REL, MZF1, GABPA, NR2C2, ZBTB26, NFIL3, ZNF257, SMAD4, HOXD13, NKX3-2, RORB, TBX5, HEY2, GMEB1, SMAD2, ZNF282, KLF3, EBF3, EOMES, ZBTB6, TCF3, SP1, POU2F2, ZIC5, ZNF417, TCF4, KLF1
